Paper: PMC6365515
Source: Rummagene, which extracts columns of genes from supplementary tables. Genes are given as human symbols even where the study used another organism, and not in the table's order.

Column: 41598_2018_37618_MOESM2_ESM.xlsx-Antisense-All
Caption: For the bAM samples used for the WGBS analysis at **2**  Supplementary File 2
Genes (378): ABCA2, ABI2, ABL1, ACP3, ADAMTS17, ADPRH, AGBL5, AGMO, ALKBH8, ALPK2, AMPD3, ANAPC7, ANKRD13C, ANKRD33B, ANKRD42, ANKRD55, ANP32A, API5, ARCN1, ARF6, ARHGAP19, ARHGAP25, ASZ1, ATG16L2, ATP8B1, AVL9, BANP, BARD1, BAZ2B, BCL2L15, BICRA, C1D, CACNA1A, CACNB2, CACNG4, CAMKK2, CASD1, CBFB, CCBE1, CCDC90B, CD244, CD274, CD276, CD58, CDH17, CDKAL1, CDPF1, CDR2L, CENPH, CEP164, CEP250, CEP70, CFAP418, CHN2, CIB2, CIMIP5, CIT, CKAP4, CLEC4E, CLN8, CLPB, CMIP, CNTLN, COL5A1, COX20, COX6C, COX7C, CPLANE2, CREM, CRKL, CUBN, CX3CL1, CYCS, DENND11, DENND1B, DGKB, DIP2A, DLGAP4, DPF3, DUSP10, DUSP26, DYNC1I1, DYNLL1, EDARADD, EDIL3, EEFSEC, EEPD1, EIF1, EMB, ENTPD1, EPS15, ERC1, ERCC6, ERI1, ERO1B, FABP7, FAM43A, FANCL, FBXL4, FBXO31, FGGY, FHAD1, FLOT2, FLVCR1, FLYWCH2, FMOD, FNDC1, FRY, GABBR2, GABPB2, GADD45G, GALNT10, GAN, GARIN1B, GAS1, GGH, GIMAP8, GLDC, GLDN, GNA12, GNE, GNG5B, GPR160, GRAP2, H3-3A, HAX1, HEBP1, HELZ, HEPACAM2, HMG20B, HMGB1, ICAM2, IER5, IFIT3, IFNAR1, IFNB1, IFT54, IFT81, IGF1R, IL10, IL1R1, IL33, IL7, INPP1, INSL6, ISCU, ISOC2, ITGA2, ITGB6, ITPK1, KCNB1, KCNK13, KDM2A, KDM7A, KLF3, KLHL27, KLHL7, LARP1B, LCMT2, LDB1, LEF1, LHFPL4, LRFN1, LRP11, LRRFIP1, LSM4, LTBP2, LTF, MAGI3, MAGT1, MAN1C1, MAP1LC3B, MAP2K5, MAP2K6, MAPT, MAT2B, MAX, MBP, MCAM, MCCC2, MED27, MFN1, MFSD6, MIA2, MIOS, MKKS, MLLT10, MLLT3, MORC3, MR1, MRPL33, MRPS25, MRPS9, MSC, MTMR12, MTMR6, MYH15, MYO5C, MYPOP, NCR3, NEXN, NME1, NSF, NSG2, NUF2, NXN, ORC1, OTUD6B, OXNAD1, PAAF1, PAPOLA, PAPPA, PARD3, PATZ1, PCLAF, PCNT, PCSK1, PDCD1LG2, PDE5A, PDE6A, PDE7B, PELO, PFN1, PHETA1, PIK3CB, PLCL1, PLD2, PLEK, PLEKHG1, PLXNA3, POGLUT3, POU2F2, PPIC, PRELID2, PRKAR1A, PRKCQ, PRR15, PRUNE2, PSD3, PSTK, PWWP2B, RAB20, RAB26, RAB27A, RAB33B, RAB3B, RAP1A, RBM4B, RBMX2, RBPMS2, RCBTB1, RERE, RFFL, RFX2, RFX3, RFXAP, RGS2, RGSL1, RHOA, RHOBTB3, RIMS1, RIN3, RMDN2, RNF24, RP9, RPA3, RPL26, RPL6, RPRD1A, RPS23, RPS26, RPS4X, RPS6KA5, RSPH3, RTL8C, SBNO2, SCIN, SDK1, SEC22A, SEC22C, SECISBP2L, SEL1L, SERPINC1, SERPINF1, SETD4, SHISAL1, SIAH2, SIK1, SLC24A1, SLC27A4, SLC30A4, SLC35C1, SLC41A1, SLC44A1, SLC9B2, SLMAP, SMCO4, SMN1, SMUG1, SNRPG, SNTB2, SNX13, SOCS3, SOCS6, SP140L, SPATA13, SPDYA, SPINT2, SPIRE2, SPRED2, SREK1, SRGAP2, SRP9, STAU1, STX11, STXBP5L, SUSD6, TARBP1, TBC1D31, TDRD3, THAP9, TIGAR, TINF2, TMSB4X, TMSB4Y, TP53I11, TRDMT1, TRIM26, TRIM27, TRIM52, TRPA1, TRPV1, TSG101, TSNARE1, TTC28, TTC32, TUBB, TUSC1, TWF1, TXLNA, TXNDC9, UBB, UBL5, UGGT2, ULBP3, UNC13B, UPF3A, USP35, USP9X, UVSSA, VAV1, VEGFC, VIL1, VKORC1L1, VPS37C, WDR86, WSCD2, WWOX, XK, YIPF6, YWHAZ, YY1AP1, ZBED1, ZBTB18, ZBTB7A, ZC2HC1C, ZC3H12D, ZFAND2A, ZFYVE1, ZFYVE9, ZNF45, ZNF565, ZNF585B, ZNF608, ZNF623, ZNF703, ZNF74, ZRANB3

Column: 41598_2018_37618_MOESM2_ESM.xlsx-Novel_genes_Sci_Rep-All
Caption: For the bAM samples used for the WGBS analysis at **2**  Supplementary File 2
Genes (98): AP3S1, ARB2A, ARF3, ARGLU1, ARK2N, ATG2A, ATG5, ATXN3, BLTP1, C19orf18, C1orf162, C1orf53, C5orf58, C6orf52, CAMTA1, CASP1, CCL23, CDK14, CLEC2B, CLMB, COA4, CRACDL, CTDP1, CYB5R5, DGCR6, ERMAP, ERVV-2, ERVW-1, EVA1A, FAM110C, FAM133B, FAXDC2, FBXL17, FMN1, GCNA, GFOD1, GIMAP6, GLIS3, GPSM3, GPX4, GTPBP6, IL13RA1, IL3RA, INCENP, JRK, KIAA1328, KIAA1586, KLF13, KLF2, KNL1, KRABD2, L1TD1, LILRA5, LRMDA, LST1, MAST4, MDC1, MGMT, NCR3LG1, NDUFB4, NUS1, OPHN1, PMAIP1, PRKAG2, RAB5A, RC3H1, RNF150, RNLS, RPS29, S100A6, SAMD1, SELENOH, SMS, SNX21, SOWAHC, SPATA33, SS18L2, SUN1, TIGD1, TMEM123, TMEM154, TOMM7, UBE2E1, UBE2G2, UST, VAMP7, VARS1, VPS13B, WDR35, YIPF1, ZBED11, ZBED4, ZBTB35, ZBTB45, ZCCHC2, ZNF250, ZNF26, ZNF660

Column: 41598_2018_37618_MOESM2_ESM.xlsx-EPI-list-Gene_ID
Caption: For the bAM samples used for the WGBS analysis at **2**  Supplementary File 2
Genes (124): ARID1A, ARID1B, ASH1L, ATAD2B, ATM, ATR, BARD1, BMI1, BRCA1, CARM1, CLOCK, CTCF, CUL2, DNMT1, DNMT3A, DNMT3B, DNMT3L, DOT1L, DZIP3, EHMT1, EHMT2, ELP3, EZH1, EZH2, GRIP1, H2AX, H2BC21, HAT1, HDAC1, HDAC10, HDAC11, HDAC2, HDAC3, HDAC4, HDAC5, HDAC6, HDAC7, HDAC8, HDAC9, KAT2A, KAT2B, KAT5, KAT6A, KAT6B, KAT7, KDM1A, KDM2A, KDM2B, KDM5C, KMT2A, KMT2C, KMT2D, KMT2E, KMT5A, KMT5B, KMT5C, MBD1, MYSM1, NCOA2, NCOA3, NSD1, PRDM2, PRMT1, PRMT2, PRMT3, PRMT5, PRMT6, PRMT7, PRMT8, RAC3, RBX1, RING1, RNF2, RNF20, RNF40, SETD1A, SETD1B, SETD2, SETD3, SETD4, SETD5, SETD6, SETD7, SETD9, SETDB1, SETDB2, SETMAR, SIRT1, SIRT2, SIRT3, SIRT4, SIRT5, SIRT6, SIRT7, SMARCA2, SMARCA4, SMARCB1, SMARCC1, SMARCC2, SMYD1, SMYD2, SMYD3, SMYD4, SMYD5, SRC, SUMO1, SUMO2, SUMO3, SUV39H1, SUV39H2, TAF1, TET1, TET2, TET3, TRDMT1, TRIM28, USP12, USP16, USP21, USP22, USP3, USP46, USP7, ZFP57

Column: 41598_2018_37618_MOESM2_ESM.xlsx-GOI-86_common_elements_in_modifier_list_and_sense; 41598_2018_37618_MOESM2_ESM.xlsx-Sense_genes_FDR_adjusted-Genes_of_Interest_GOI
Caption: For the bAM samples used for the WGBS analysis at **2**  Supplementary File 2
Genes (84): ARID1A, ARID1B, ATAD2B, ATM, ATR, BARD1, BMI1, BRCA1, CARM1, CLOCK, CTCF, CUL2, DNMT1, DNMT3A, DOT1L, DZIP3, EHMT1, EHMT2, ELOB, ELOC, ELP3, EZH1, EZH2, H2BC21, HAT1, HDAC1, HDAC10, HDAC2, HDAC4, HDAC5, HDAC7, HDAC9, KDM1A, KDM2A, KDM2B, KDM5C, KMT2A, KMT2C, KMT2E, KMT5C, MBD1, MYSM1, NSD1, PRDM2, PRMT2, PRMT3, PRMT5, PRMT6, RAC3, RBX1, RNF20, RNF40, SETD1A, SETD1B, SETD2, SETD3, SETD4, SETD5, SETD6, SETD7, SETDB1, SETMAR, SIRT1, SIRT3, SIRT4, SIRT5, SIRT6, SIRT7, SMYD2, SMYD3, SMYD4, SMYD5, SUMO1, SUMO3, SUV39H2, TET1, TET2, TET3, TRIM28, USP12, USP22, USP3, USP46, USP7

Column: 41598_2018_37618_MOESM2_ESM.xlsx-Sense_genes_FDR_adjusted-2H_FDR_p_0_05
Caption: For the bAM samples used for the WGBS analysis at **2**  Supplementary File 2
Genes (68): ABHD13, ARID4A, ARSJ, CASC3, CCL20, CCN1, CD83, CITED2, CSTF1, DEDD, DOK1, DUSP8, ERI2, ESCO1, FOSB, GPR84, HDHD3, HPS6, ICAM1, IFT70A, INKA2, INSIG1, IRF2BP2, IRF2BPL, LIG4, LIN37, MAFF, MIS12, NAA30, NFKBID, NLRP3, NR4A1, PLAGL2, PLEK, PPRC1, PPTC7, PWWP2B, RASGEF1B, REL, RFXAP, RND1, RSBN1L, RUNDC1, RYBP, SAMSN1, SLC25A25, TBC1D4, TIGD7, TMCC1, TMEM184C, TNFAIP3, TNFAIP6, TNFSF9, TOB1, TRAF1, TRIM13, TRIM68, TSC22D3, ZBTB1, ZBTB10, ZBTB18, ZBTB9, ZFP36L2, ZNF329, ZNF383, ZNF646, ZNF836, ZSCAN16

Column: 41598_2018_37618_MOESM2_ESM.xlsx-Sense_genes_FDR_adjusted-6H_FDR_p_0_05
Caption: For the bAM samples used for the WGBS analysis at **2**  Supplementary File 2
Genes (999): AACS, AARS1, ABCC3, ABCD1, ABHD13, ABHD15, ABHD8, ABI1, ABI3, ACAT2, ACER3, ACOD1, ACP3, ACP4, ACSL1, ACSL4, ACSL5, ACSS2, ACVR2B, ADAT1, ADGRA3, ADO, ADORA3, AEBP2, AFF4, AGFG1, AGFG2, AGO2, AGPAT4, AGTPBP1, AKIRIN1, AKIRIN2, ALAS1, ALCAM, ALDH18A1, AMACR, AMIGO1, ANGPTL4, ANKLE1, ANKRD12, ANKRD13A, ANKRD13C, ANKRD13D, ANKRD22, ANKRD28, ANKRD50, ANP32A, AP4S1, APEX2, APOLD1, APPL2, ARC, ARF4, ARHGAP10, ARHGAP22, ARHGAP25, ARHGAP30, ARHGAP9, ARID3A, ARID5B, ARL4A, ARL6IP5, ARL6IP6, ARMCX2, ARRB1, ARRDC2, ARRDC3, ARSJ, ASTE1, ATAD1, ATF3, ATF6, ATP11B, ATP6V1G1, B3GNT2, B4GALT3, B4GALT5, BAMBI, BATF, BAZ1A, BCAS2, BCL2A1, BCL3, BCL7B, BCORL1, BEND3, BHLHE40, BIN3, BIRC2, BIRC3, BLM, BMF, BRAT1, BRD2, BRIX1, BRMS1, BTG1, BTG2, BTG3, C1D, CA5B, CACHD1, CAMK2D, CAPN15, CARD14, CASP4, CASP8, CASTOR1, CBX4, CBX8, CC2D1A, CCDC125, CCDC51, CCDC6, CCL2, CCL20, CCL3, CCL4, CCL8, CD274, CD2BP2, CD300E, CD300LF, CD38, CD83, CDA, CDC25B, CDC42EP3, CDC42EP4, CDC42SE1, CDC5L, CDCP1, CDK10, CDK17, CDR2L, CELF1, CEMIP2, CENPO, CEP19, CEP250, CEP83, CEP85, CFB, CHEK1, CHEK2, CHMP4A, CHN2, CHST11, CHUK, CIAPIN1, CISH, CIZ1, CLDN1, CLEC4E, CLIC3, CLIP2, CLK3, CLN5, CMPK2, CNNM3, CNNM4, CNOT7, CNPY4, CNTFR, COA5, COA7, COMMD5, COPS3, CPEB4, CREB1, CRISPLD2, CRKL, CRTC1, CSF2, CSF3, CSNK1A1, CSNK1G1, CSNK2A2, CSRP1, CTDSP2, CTNS, CXCL2, CXCL6, CXXC5, CYB5B, CYB5R4, CYP3A5, CYRIA, CYSLTR2, CYTH2, DARS2, DAXX, DBN1, DBP, DCBLD1, DCP1A, DCTD, DCXR, DDA1, DDI2, DDIT4, DDX3X, DDX3Y, DEDD, DEF6, DENND5A, DENR, DESI1, DGKZ, DHX36, DIS3L, DLK2, DNAJA1, DNAJB14, DOK1, DOK2, DOLPP1, DPH3, DUSP16, DUSP7, DYNLT2B, DYRK1B, EBI3, ECE1, EDN1, EEF1AKMT3, EEF2K, EEIG2, EFHB, EFNB1, EGFR, EGR1, EGR3, EHF, EHHADH, EIF1, EIF2AK2, EIF2S2, EIF4EBP1, ENTPD7, ENTREP3, EPAS1, EPHB3, EPM2AIP1, EPS8, EPSTI1, ERCC3, ERF, ETF1, ETS2, ETV3, EXOC5, EZH1, F3, FAAP24, FAHD1, FAIM, FAM111B, FAM117A, FAM20C, FAM234B, FANCA, FBXL17, FBXL3, FBXO33, FBXO38, FBXW11, FBXW2, FES, FHOD1, FICD, FILIP1L, FITM2, FKBP5, FLOT1, FLVCR1, FMNL3, FN3KRP, FOS, FOXO1, FUT8, FUZ, FYRD1, G0S2, GABRA1, GAL3ST4, GALNT7, GART, GAS1, GAS2L3, GAS7, GBP5, GCH1, GCLC, GDPD5, GEM, GEMIN4, GGA1, GGCX, GNAI3, GPAT4, GPBP1, GPD2, GPR132, GPR137, GPR183, GPR84, GRAP, GRB2, GRK2, GSDMD, GSDME, GTF2H1, GTF2I, GTF3C1, H1-0, HABP4, HACE1, HARBI1, HDAC5, HDDC3, HDHD3, HERC5, HES2, HEXD, HIF1A, HILPDA, HIRIP3, HLX, HMGCR, HMGXB4, HMOX2, HPS3, HPS6, HPSE, HSD3B7, HSPA12B, HSPA13, ICAM1, IER3, IER5L, IFFO1, IFIH1, IFT57, IFT74, IGFBP3, IKBKB, IL10, IL17A, IL1A, IL1B, IL23A, IL36A, IL4R, IL6, IL7R, INPPL1, INSIG1, INTS12, INTS3, IPO13, IPO7, IRAK2, IRF1, IRF2BP2, IRF2BPL, IRF8, IRS2, ITGB8, ITSN1, ITSN2, JAG1, JMJD1C, JMY, JUN, JUNB, KATNAL1, KBTBD2, KBTBD6, KCNC1, KCNC3, KCNE3, KCTD1, KCTD10, KDM2B, KDM6A, KDM6B, KIAA1614, KIFBP, KLF11, KLF5, KLHDC3, KLHL18, KLHL22, KLHL24, KLHL27, KLHL8, KPNA1, L3MBTL3, LDB1, LDLR, LDLRAP1, LIF, LIG4, LIN7C, LINS1, LPAR3, LPAR5, LPAR6, LPIN3, LRCH1, LRFN4, LRRC20, LRRC45, LRSAM1, LSR, LTA, LVRN, LYL1, LYN, LYPLAL1, LZTS2, MAF, MAFF, MAFG, MAGEH1, MAP2K3, MAP3K15, MAP3K8, MAP7D3, MAPK14, MAPK1IP1L, MAPK6, MAPK8, MAPKAPK2, MARCKSL1, MARVELD1, MBIP, MBLAC2, MBOAT1, MBP, MCL1, MCM9, MDFIC, MDM2, MED11, MED13, MED18, MEF2C, MEFV, MEMO1, MEPCE, METTL21A, MGAT4A, MIER1, MINDY3, MINK1, MKNK2, MKS1, MLYCD, MMADHC, MMS19, MNT, MOB3C, MOB4, MORC3, MORF4L2, MRAS, MRI1, MRPL34, MRPL51, MSC, MSH2, MTCL1, MTFP1, MTFR1, MTG2, MTHFSD, MTMR9, MXD1, MYO1F, N4BP1, NAA30, NAB1, NAGK, NAGLU, NAIP, NALF2, NAV1, NCBP1, NCF4, NCKAP5L, NDEL1, NDUFV2, NECTIN1, NEDD4, NEIL1, NFAT5, NFATC2, NFE2, NFIA, NFIL3, NFKBID, NFKBIE, NIBAN1, NINJ1, NIPBL, NKAP, NLK, NLRC4, NLRP1, NLRP12, NLRP3, NLRX1, NME6, NOCT, NPEPPS, NR1D1, NR2F6, NR4A1, NRAS, NRM, NSUN6, NT5C2, NT5C3A, NUB1, NUDT16, NUDT22, NUDT6, NUFIP2, NUMBL, NUP35, NXPH3, NYNRIN, OPA1, OPTN, ORAI1, ORAI2, OSBPL3, OSGIN2, OXLD1, P2RY13, PAFAH1B2, PAQR7, PARP2, PBXIP1, PCBD1, PCNA, PCYT2, PDCD10, PDCD4, PDE4A, PDE4B, PDE8A, PDF, PDK2, PDLIM2, PEF1, PELI1, PER1, PEX7, PFKFB3, PGAP4, PHF2, PICALM, PIK3AP1, PIK3C2B, PIK3CD, PIK3IP1, PIK3R5, PIM1, PIM3, PIP4K2B, PKP4, PLA2G4A, PLAGL2, PLAUR, PLCB2, PLCD1, PLEK, PLEK2, PLEKHG1, PLK2, PLPP7, PLSCR2, PLSCR3, PLXNA1, PLXNB2, PMS2, PNPLA6, POC1B, POGLUT1, POLB, POLD2, POLR1F, POLR1G, POLR2C, POLR2E, POLR2K, POLR3G, POLR3GL, POP7, PPARGC1B, PPCS, PPIF, PPP1R15B, PPP1R2, PPP6C, PRDM1, PRDM2, PRICKLE4, PRKAG3, PRKCD, PRKX, PROCA1, PRORP, PRPSAP2, PRR12, PSD4, PSIP1, PSMA6, PSMD12, PSMD3, PSTPIP2, PTBP1, PTGFRN, PTPN1, PTPN11, PTPN12, PURA, PWWP2A, PWWP2B, PYGO2, QPCTL, RAB11FIP5, RAB20, RABEPK, RABGEF1, RAC1, RAD51D, RAD9A, RAP1B, RAP2C, RARG, RASA2, RASA3, RASGEF1B, RASSF3, RBBP6, RBL1, RBM18, RBM43, RBMS1, RCAN1, RCC1, RECQL, RECQL5, REL, RELB, RERE, RFK, RGS1, RGS16, RGS20, RIC1, RILPL2, RIN1, RIOX2, RNASEK, RND1, RNF113A, RNF13, RNF138, RNF169, RNF187, RNF19A, RNF19B, RNF44, ROS1, RP2, RPA1, RPUSD1, RPUSD4, RSAD2, RSBN1, RSL24D1, RSPRY1, RTN3, RUBCNL, RWDD4, RXRB, RYBP, S1PR1, SAMD4B, SAMSN1, SAP30, SASH3, SBDS, SBNO2, SCAMP5, SDC4, SDCCAG8, SEC14L2, SEC23B, SEC24B, SELENOK, SELENOS, SELPLG, SEMA4F, SEMA6A, SENP5, SERPINH1, SESN1, SETMAR, SFXN5, SGK1, SGK3, SGMS2, SGPL1, SGSH, SGSM1, SH3TC1, SHOC2, SHPK, SIGMAR1, SIPA1, SKIL, SLAIN1, SLAIN2, SLAMF7, SLC11A2, SLC16A1, SLC16A5, SLC1A4, SLC20A1, SLC25A16, SLC25A39, SLC26A11, SLC27A1, SLC29A2, SLC2A3, SLC35A3, SLC35A5, SLC35C1, SLC38A7, SLC39A3, SLC46A1, SLC48A1, SLC49A3, SLC6A6, SLCO4A1, SMAD6, SMC3, SMNDC1, SMTNL2, SMURF1, SMYD4, SNAP25, SNN, SNX10, SNX20, SNX27, SNX30, SOCS1, SOCS3, SOD2, SOS1, SOWAHD, SPAG1, SPATA2L, SPG21, SPHK1, SPHK2, SPIRE2, SPRTN, SPRY4, SPSB2, SPTSSA, SPTY2D1, SRD5A3, SRI, SRSF5, ST7, STAG2, STARD13, STARD6, STARD8, STING1, STK3, STRN3, STX11, STX4, SUOX, SUSD6, SUZ12, SWAP70, SYAP1, SYP, TAB1, TAB2, TACC3, TAGAP, TAMALIN, TANK, TAOK3, TATDN2, TAX1BP1, TBC1D1, TBC1D2, TBC1D22B, TBC1D2B, TBC1D8, TBC1D9, TBK1, TDG, TDP1, TDRD7, TEC, TENT2, TENT5B, TESK1, TEX264, TEX30, TFAP4, TFEB, TFPI2, TFRC, TGM1, THAP11, THAP3, THOP1, THTPA, THUMPD1, TIAM2, TIFA, TIMCC, TIPIN, TLNRD1, TLR2, TLR4, TM4SF19, TMBIM4, TMEM101, TMEM106C, TMEM143, TMEM150A, TMEM158, TMEM161A, TMEM184C, TMEM187, TMEM231, TMEM33, TMEM41B, TMF1, TNF, TNFAIP3, TNFAIP6, TNFAIP8, TNFRSF18, TNFRSF21, TNFSF15, TNFSF9, TNIP1, TNIP3, TOMM34, TOR1AIP1, TOR1AIP2, TP53I3, TP53INP2, TP53RK, TPD52L2, TPGS1, TRA2A, TRAF1, TRAPPC2L, TRERF1, TRIM28, TRIM32, TRIM36, TRIM41, TRIM45, TRIM56, TRIM66, TRIM7, TRIM8, TRIP10, TRIT1, TSC22D3, TSC22D4, TSEN2, TSEN54, TSFM, TSG101, TSKU, TSPYL4, TTC7A, TTLL12, TUBG2, TVP23B, TWF1, TWSG1, TXNL1, TXNL4B, TXNRD1, TYRO3, TYSND1, U2AF1, UAP1, UBALD2, UBAP1, UBE2B, UBE2J1, UBE2J2, UBE2N, UBE2S, UBE2W, UBE3A, UBE4B, UBTD2, UBTF, UBXN7, UFSP1, UGDH, UNC119, UNC5A, UNC93A, UNG, USP12, USP15, USP18, USP33, USP36, VDAC2, VEGFA, VLDLR, VMA22, VMAC, VOPP1, VPS18, VPS26C, VPS37A, VTI1A, WAC, WASHC4, WDFY2, WDR26, WDR47, WDR6, WDR7, WDR76, WDR81, WTAP, XKR8, XPO7, XYLT2, YARS2, YEATS4, YIPF4, YRDC, ZBED5, ZBTB17, ZBTB18, ZBTB3, ZBTB4, ZBTB44, ZBTB9, ZC2HC1C, ZC3H12A, ZCWPW1, ZCWPW2, ZDHHC8, ZFAND6, ZFHX2, ZFP36, ZFP64, ZFYVE19, ZHX3, ZMYM3, ZNF140, ZNF16, ZNF174, ZNF211, ZNF248, ZNF296, ZNF362, ZNF410, ZNF467, ZNF526, ZNF529, ZNF568, ZNF575, ZNF652, ZNF664, ZNF667, ZNF672, ZNF689, ZNF770, ZSWIM4, ZSWIM7

Column: 41598_2018_37618_MOESM2_ESM.xlsx-Diff_expressed_GOI-8_common_elements_in_GOI_and_6_HPI
Caption: For the bAM samples used for the WGBS analysis at **2**  Supplementary File 2
Genes (8): EZH1, HDAC5, KDM2B, PRDM2, SETMAR, SMYD4, TRIM28, USP12

Column: 41598_2018_37618_MOESM2_ESM.xlsx-Diff_expressed_GOI-37_common_elements_in_GOI_and_24_HPI
Caption: For the bAM samples used for the WGBS analysis at **2**  Supplementary File 2
Genes (37): ARID1A, ARID1B, BARD1, BRCA1, CLOCK, CTCF, DNMT1, DOT1L, DZIP3, EHMT2, ELOC, EZH1, EZH2, H2BC21, HDAC1, HDAC4, HDAC5, HDAC7, HDAC9, KDM1A, KDM2B, KMT2E, MBD1, PRDM2, PRMT5, RAC3, SETD2, SETD4, SETD7, SETMAR, SMYD2, SMYD3, SMYD4, SUV39H2, TET2, TET3, USP12

Column: 41598_2018_37618_MOESM2_ESM.xlsx-Diff_expressed_GOI-48_common_elements_in_GOI_and_48_HPI
Caption: For the bAM samples used for the WGBS analysis at **2**  Supplementary File 2
Genes (46): ARID1B, ATM, BARD1, CLOCK, CTCF, DNMT1, DNMT3A, DOT1L, DZIP3, EHMT1, EHMT2, ELOB, ELOC, EZH1, EZH2, H2BC21, HDAC1, HDAC4, HDAC5, HDAC7, HDAC9, KDM1A, KDM2B, KMT5C, MBD1, PRDM2, PRMT2, PRMT5, RAC3, RBX1, SETD3, SETD4, SETD5, SETD7, SETMAR, SIRT4, SIRT6, SIRT7, SMYD2, SMYD3, SMYD4, SUV39H2, TET2, TET3, TRIM28, USP12
